Paper: PMC11385699
Source: Rummagene, which extracts columns of genes from supplementary tables. Genes are given as human symbols even where the study used another organism, and not in the table's order.

Column: itt-13-435.nxml-Table_3-Gene
Genes (6): ANO1, COL14A1, ERBB4, KRAS, LTBP1, PCSK5
